Paper: PMC13561790
Source: Rummagene, which extracts columns of genes from supplementary tables. Genes are given as human symbols even where the study used another organism, and not in the table's order.

Column: Supplementaryfile1.docx-5-Mediators
Genes (379): HSDL2, CTSZ, REG3A, TNFRSF11B, TPP1, INHBC, SLITRK6, MFAP5, CEACAM16, STC2, BAG3, CPA4, CES1, MMP13, IFI30, S100A13, PROS1, IL4R, CNTN3, FCRL1, GFAP, BGLAP, LGALS1, IL1RN, LPL, CCL17, MSTN, F11, F10, SKAP1, XG, OXT, SERPINF1, AHNAK2, OPTC, LEP, PIGR, CDHR2, COL4A1, IDO1, CSF1, GRPEL1, CST6, PRELP, TFF2, ENTPD5, SORD, HSD11B1, SLAMF8, APOA1, REG1B, GHR, CXCL9, CHRDL2, NRP1, WFDC2, XCL1, CDHR5, GUCA2A, CEACAM6, MEPE, NID1, TNFRSF6B, CCL3, COQ7, REN, CRLF1, CHL1, LDLR, NXPH1, AFM, DDC, FCAMR, PRG2, PALM, REG1A, CDA, IGSF9, F7, SULT2A1, LAMP3, FSHB, SFRP4, IGDCC4, ADA2, IL18BP, ACP5, KIRREL2, DLK1, PTPRN2, CGA, PRRT3, SERPINA11, FAP, CCN5, RTN4R, CR2, FETUB, SELPLG, KDR, LUZP2, IGFBP3, COL15A1, ATRN, CLEC5A, IL10RA, CD74, F3, IGFBP2, PSG1, FOLR1, ADH4, HMOX1, GZMA, BPIFA2, PLA2G10, C7, POMC, KLB, SCGB3A2, IGFBP1, PLA2G15, SUSD2, PAEP, SPINK5, FABP4, BST2, SERPINA1, CALB2, LAYN, MEP1B, SLC39A14, TNFRSF10B, CEACAM1, TNF, ANGPTL3, SERPINA3, CHI3L1, GASK1A, CALB1, CHGB, TGFBR3, GSTA3, CFD, FURIN, IL17RB, CLSTN2, TIMP4, LCAT, FGL1, CCL7, RET, AHNAK, PTPRZ1, SPP1, MBL2, ADGRF5, SSC4D, PILRA, CX3CL1, STX7, PDCD1, MDK, F9, VCAM1, VEGFA, PLTP, CTSL, PVR, AHSG, ELN, DSG2, SHBG, ESM1, CNDP1, OSCAR, ARNT, GH1, TTR, KIAA0319, CFI, RBP2, VCAN, LGALS4, SPON2, SPINK6, LRCH4, COL9A1, CA9, EPHA2, CFH, DMP1, SIT1, CCL28, ADIPOQ, CD300LG, LRRN1, APOL1, NEDD4L, RNASET2, SOST, AGRP, PSRC1, CCL20, BTD, PODXL2, ITIH3, FGF5, PROK1, CD6, DPT, IL33R, ZBTB17, GAST, SEZ6L, SLITRK1, AMY2A, CD274, IL32, CTSF, VNN1, CXCL10, LTB, LRP1, SCARF2, MATN3, NEFL, FCGR2B, GDF15, EDDM3B, PTPRR, CD14, UPB1, ADAMTS8, IL2RA, APOM, AOC3, MEGF9, SMPDL3A, SCGB3A1, NPY, TCL1A, IGFBP7, MANSC1, SCG3, SELENOP, CLEC11A, TNFRSF9, NCAM2, CLEC3B, MTHFD2, TNFRSF10A, CFP, CLEC6A, APCS, MOG, SPINK1, TNFRSF4, NTRK2, CBLN4, CXCL8, SCGN, PTX3, MMP3, MASP1, PAMR1, PAG1, SERPINA4, CD27, NAAA, EDA2R, COPB2, SMAD5, CDCP1, APOA2, HJV, PM20D1, KLK4, COMP, PRAP1, IL1R1, GRN, ASAH2, FSTL1, ADAM22, OSMR, CRIP2, C1QA, GSTA1, CXCL12, SPON1, SSC5D, VAMP5, TNFRSF1B, VGF, ENO3, DSC2, TIGIT, SERPINA5, KRT19, CEBPB, CKB, CTSB, COL5A1, CD22, KLKB1, ICAM5, CHGA, CXCL11, SMOC2, LTBP2, WNT9A, TSHB, BTN3A2, PGF, PAPPA, CPM, LGMN, GDF2, SUSD5, GALNT2, CKAP4, SERPINF2, CEACAM5, PON3, ANGPTL1, ACE2, C3, CDON, GALNT10, COL1A1, THBS4, RSPO1, SRPX, BMP10, BCHE, NCR3LG1, LTBR, EZR, UNC5D, NFX1, IGFBP6, HPGDS, IL15, TRIM21, HAVCR1, C1orf56, DPP10, AGR2, GZMB, DSG3, DPP7, PDCD1LG2, NECTIN2, TNC, IL13RA1, WFIKKN1, ADAMTS13, FGFBP2, WDR46, MXRA8, APOF, ADAMTS15, PLAUR, CFB, CCL11, TREH, NINJ1, CXADR, SLITRK2, CEP170, TNFSF11, DCBLD2, LEPR, PLAT, MSLN, PGA4, KLK8, SLURP1

Column: Supplementaryfile1.docx-6-Mediators
Genes (92): NEDD4L, PM20D1, COPB2, MTHFD2, LUZP2, SERPINA4, CEBPB, UNC5D, IL32, AHSG, GZMB, OPTC, KLB, NRP1, IGFBP3, CLSTN2, XG, SOST, WNT9A, ADIPOQ, STX7, C1QA, LRP1, NEFL, TTR, PSG1, DMP1, VCAN, ENTPD5, CPA4, ARNT, CNDP1, TSHB, REG3A, CALB1, CXCL12, KLK8, CR2, FCGR2B, RTN4R, WFIKKN1, SPINK1, PROK1, CTSF, SERPINA1, FCRL1, AGR2, SFRP4, REG1B, HSD11B1, RSPO1, LPL, CRLF1, SMOC2, KLKB1, DCBLD2, CDA, GALNT2, CGA, C1orf56, DSG3, SERPINA5, FGFBP2, PTX3, FSHB, PLA2G10, CHL1, MEPE, GDF2, FGL1, ENO3, CHRDL2, SLITRK2, NCAM2, SERPINA11, CLEC5A, CCN5, SIT1, OXT, COL1A1, CBLN4, KLK4, CEP170, CDHR5, SCARF2, RET, PGA4, MASP1, HSDL2, CA9, TNFSF11, FGF5
